Paper: PMC7273524
Gene lists read by software from the paper's tables and supplementary files (Rummagene). Names were converted to human gene symbols, whatever the organism studied; row order is not kept.

Column: main.nxml--Unnamed_0
Caption: (p ≤ 0.05/21 = 2.4 × 10−3) and all had concordant directions of effect (**Table 1**)  Discovery, Replication, and Full GWAS Results for the Lead SNVs for Resting Tpe IntervalLocusRNF207SSBP3SGIP1KCND3MEF2DDPT†STRNSLC8A1SERTAD2SCN5A-SCN10A†CAMK2DNKX2-5RUFY1SLC35F1CREB5CAV2KCNH2PRAG1MSRAAZIN1ZMIZ1IGF1RLITAF†GINS3KCNJ2∗PYGBDEFB118KCNJ4
Genes (24): AZIN1 CAMK2D CAV2 CREB5 DEFB118 GINS3 IGF1R KCND3 KCNH2 KCNJ4 MEF2D MSRA NKX2-5 PRAG1 PYGB RNF207 RUFY1 SERTAD2 SGIP1 SLC35F1 SLC8A1 SSBP3 STRN ZMIZ1

Column: mmc6.xlsx-ST10_PhenoScanner-Table_S10_Resting_Tpe_loci_associations_with_other_traits_using_PhenoScanner
Caption: QT interval, QRS duration, cardiomegaly, Brugada syndrome (MIM: 601144), and atrial fibrillation (MIM: 608583, **Table S10**)  Table S10Resting Tpe Loci Associations with Other Traits using PhenoScanner
Genes (16): HEY2 IGF1R KCNH2 KCNJ2 LIG3 LITAF MSRA NKX2-5 PRAG1 RNF207 SERTAD2 SGIP1 SLC35F1 SLC8A1 SSBP3 STRN

Column: mmc7.xlsx-ST11_TMR-Table_S11_Resting_Tpe_loci_associations_with_T-wave_Morphology_Restitution_and_PR_interval_and_QRS_complex_traits
Caption: KCNJ2 [MIM: 600681] for the T-wave morphology restitution were genome-wide significant in our results (**Table S11**)  Table S11Resting Tpe Loci Associations with T-wave Morphology Restitution, and PR Interval and QRS Complex Traits
Genes (8): CAMK2D DPT KCND3 KCNH2 KCNJ2 LITAF MEF2D SSBP3

Column: mmc4.xlsx-ST7_Gene_Prio-Table_S7A_Candidate_Genes_for_resting_Tpe_interval
Caption: prepare a list of potential candidate genes for each identified locus for resting Tpe (**Table S7**)  Table S7Candidate Genes
Genes (29): AZIN1 CAMK2D CAV2 CREB5 DEFB118 DPT EIPR1 GINS3 IGF1R KCND3 KCNH2 KCNJ2 KCNJ4 LITAF MEF2D MSRA NAF1 NKX2-5 PRAG1 PYGB RNF207 RUFY1 SERTAD2 SGIP1 SLC35F1 SLC8A1 SSBP3 STRN ZMIZ1

Column: mmc4.xlsx-ST7_Gene_Prio-Unnamed_4
Caption: prepare a list of potential candidate genes for each identified locus for resting Tpe (**Table S7**)  Table S7Candidate Genes
Genes (36): ATP1B1 AZIN1 CAMK2D CAV2 CMKLR2 CREB5 DEFB118 DPT EIPR1 FAAP20 GINS3 HEY2 IGF1R KCNH2 KCNJ2 KCNJ4 LIG3 LITAF MEF2D MSRA NKX2-5 NOL4L PRAG1 PYGB RPL22 RUFY1 SCN10A SCN5A SERTAD2 SGIP1 SLC35F1 SLC8A1 SNN SSBP3 STRN ZMIZ1

Column: mmc4.xlsx-ST7_Gene_Prio-Unnamed_6
Caption: prepare a list of potential candidate genes for each identified locus for resting Tpe (**Table S7**)  Table S7Candidate Genes
Genes (14): CAMK2D CAV2 CREB5 IGF1R KCNH2 KCNJ4 MEF2D NKX2-5 PYGB RNF207 SCN5A SERTAD2 SLC8A1 ZMIZ1

Column: mmc4.xlsx-ST7_Gene_Prio-Unnamed_7
Caption: prepare a list of potential candidate genes for each identified locus for resting Tpe (**Table S7**)  Table S7Candidate Genes
Genes (6): IGF1R LIG3 LITAF NKX2-5 SGIP1 SSBP3

Column: mmc4.xlsx-ST7_Gene_Prio-Unnamed_8
Caption: prepare a list of potential candidate genes for each identified locus for resting Tpe (**Table S7**)  Table S7Candidate Genes
Genes (12): BNIP1 C1orf162 CAMK2D DCBLD1 DYNLT5 ETS2 EXOG KIF3B MSRA SCN5A SSBP3 XCL2

Column: mmc4.xlsx-ST7_Gene_Prio-Unnamed_10
Caption: prepare a list of potential candidate genes for each identified locus for resting Tpe (**Table S7**)  Table S7Candidate Genes
Genes (17): CAMK2D ETS2 GATA4 HEY2 KCNH2 KIF3B MEF2D NKX2-5 NRXN3 PLN SCN5A SELP SGIP1 SKI SLC8A1 STRN ZMIZ1

Column: mmc4.xlsx-ST7_Gene_Prio-Unnamed_12
Caption: prepare a list of potential candidate genes for each identified locus for resting Tpe (**Table S7**)  Table S7Candidate Genes
Genes (18): AZIN1 CAMK2D DDX17 EXOG GINS3 KCNJ2 KIF3B LITAF MEF2D NAF1 PYGB RUFY1 SGIP1 SKI SLC19A2 SLC8A1 TRAPPC12 ZDBF2

Column: mmc4.xlsx-ST7_Gene_Prio-Unnamed_13
Caption: prepare a list of potential candidate genes for each identified locus for resting Tpe (**Table S7**)  Table S7Candidate Genes
Genes (17): AZIN1 CAMK2D CREB5 GATA4 IGF1R KCND3 KCNH2 KCNJ2 LIG3 LITAF MEF2D NOL4L SCN5A SGIP1 SLC8A1 SNN SSBP3

Column: mmc4.xlsx-ST7_Gene_Prio-Unnamed_15
Caption: prepare a list of potential candidate genes for each identified locus for resting Tpe (**Table S7**)  Table S7Candidate Genes
Genes (28): AZIN1 CAMK2D CREB5 DEFB118 ETS2 GATA4 HEY2 IGF1R KCND3 KCNH2 KCNJ2 KCNJ4 LIG3 LITAF MEF2D NAF1 NKX2-5 NRXN3 PYGB RNF207 RUFY1 SCN5A SERTAD2 SGIP1 SLC8A1 SNN SSBP3 ZMIZ1

Column: mmc5.xlsx-ST9_DEP_Gene-Table_S9A_DEPICT_gene_set_enrichment_across_all_resting_Tpe_loci_from_the_Gene_Ontology
Caption: actin cytoskeleton (p = 1 × 10−4) from Kyoto encyclopedia of genes and genomes (**Tables S9**)  Table S9DEPICT Gene Set Enrichment across All Resting Tpe Loci
Genes (54): ACTN1 AKR1B1 AKT1S1 ARRB2 BMX BRAF BTK CAPZB CAV3 CCDC97 CRK CRYAB DCC DES DNMBP DTNA GATA4 HMOX1 HOXA9 HRAS HSPB8 INPPL1 MAP3K5 MAPK3 MAPK8 MAPK9 MAPKAPK2 MARK2 MYH9 MYL2 NOS2 NOS3 PACSIN1 PFKFB2 PIK3C2A PIK3R1 PIP4K2A PIP5K1A PIP5K1B PIP5K1C PKD2 PRKACA PRKCA PTGS2 PXN RBFOX2 TBX2 TNNT2 TPM1 TUBB2A VCL VDAC1 WWOX YWHAB

Column: mmc3.xlsx-ST6_Hi-C-Table_S6A_Long-range_interactors_in_heart_and_neural_progenitor_cells_for_resting_Tpe_interval
Caption: regions form significant chromatin interactions in brain and heart using publicly available Hi-C data (**Table S6**)  Table S6Long-Range Interactors in Heart and Neural Progenitor Cells
Genes (15): CAMK2D CAV2 DPT HEY2 IGF1R KCND3 KCNJ2 LIG3 MSRA NKX2-5 NOL4L SERTAD2 SGIP1 SLC35F1 SSBP3

Column: mmc3.xlsx-ST6_Hi-C-Unnamed_7
Caption: regions form significant chromatin interactions in brain and heart using publicly available Hi-C data (**Table S6**)  Table S6Long-Range Interactors in Heart and Neural Progenitor Cells
Genes (10): BNIP1 C1orf162 CAMK2D DCBLD1 DYNLT5 EXOG MSRA SCN5A SSBP3 XCL2

Column: mmc3.xlsx-ST6_Hi-C-Unnamed_9
Caption: regions form significant chromatin interactions in brain and heart using publicly available Hi-C data (**Table S6**)  Table S6Long-Range Interactors in Heart and Neural Progenitor Cells
Genes (7): CAV2 EXOG HDDC2 KCNJ2 RFFL SERTAD2 SYNM
